Gene lists read by software from the paper's tables and supplementary files (Rummagene). Names were converted to human gene symbols, whatever the organism studied; row order is not kept.

Genes (8): PDZD7, CEP250, ABHD12, CEP78, HARS1, ESPN, CIB2, ARSG
Column: v1.xml-Table_2-Gene

Paper: PMC8018527
